Paper: PMC9750759
Gene lists read by software from the paper's tables and supplementary files (Rummagene). Names were converted to human gene symbols, whatever the organism studied; row order is not kept.

Column: fimmu-13-1029085.nxml--Unnamed_0
Caption: and a high degree of phenotypic and functional specificity ( Figure 2 ) ( **Table 2**)  Basic markers of hepatic mononuclear phagocytes in mice and humans (55, 66–72)MarkerCD11bCD11cCD68F4/80Clec4FTim4MARCOCD5LVSIG4Ly6CCSFR1CD206ESAMCD103CD8αCX3CR1XCR1MHC IISiglec-HCD317TIMD4CD163HMOX1CD14CD16CCR2HLA-DRCD123CLEC9ACD1cSIRPαCD172aCD303CD85g
Genes (19): CX3CR1, ESAM, LILRA4, MRC1, CD5L, HMOX1, CLEC9A, VSIG4, XCR1, IL3RA, TIMD4, MARCO, ITGAE, CCR2, BST2, CLEC4C, CD163, CD14, CD68
